Paper: PMC7509999
Source: Rummagene, which extracts columns of genes from supplementary tables. Genes are given as human symbols even where the study used another organism, and not in the table's order.

Column: WJGO-12-975.nxml--Gene_symbol
Caption: Finally, a nine-gene signature (COL8A**1**)  Nine prognosis-associated genes for establishing the risk score systemCOL8A1CTHRC1COL5A2AADACMAMDC2SERPINE1MAOACOL1A2FNDC1
Genes (9): CTHRC1, FNDC1, COL5A2, COL8A1, MAMDC2, AADAC, COL1A2, SERPINE1, MAOA
